Paper: PMC13753078
Source: Rummagene, which extracts columns of genes from supplementary tables. Genes are given as human symbols even where the study used another organism, and not in the table's order.

Column: IID3-14-e70551-s001.docx-4-Gene; IID3-14-e70551-s001.docx-5-Gene
Genes (11): IFNG, IL1B, IL6, JAK1, JAK2, STAT1, STAT3, STAT5A, STAT5B, TNFRSF1A, TNFRSF1B
